Source: Rummagene, which extracts columns of genes from supplementary tables. Genes are given as human symbols even where the study used another organism, and not in the table's order.

Genes (46): ADA AK1 ALDOA ANK1 ATRX BPGM CDAN1 CDIN1 CYB5R3 EPB41 EPB42 EPO EPOR G6PD GAPDH GATA1 GCLC GPI GSR GSS GYPC HBA1 HBA2 HBB HBD HBG1 HBG2 HK1 KCNN4 KIF23 KLF1 NT5C3A PFKL PFKM PGD PGK1 PIEZO1 PKLR RHAG SEC23B SLC2A1 SLC4A1 SPTA1 SPTB TPI1 UGT1A1
Column: fphys-12-628236.nxml--Symbol
Caption: alpha and beta-globin chains, respectively. The full list of genes included is shown in **Table 2**  List of genes included in the t-NGS approachADAAK1ALDOAANK1ATRXBPGMC15orf41CDAN1CYB5R3EPB41EPB42EPOEPORG6PDGAPDHGATA1GCLCGPIGSRGSSGYPCHBA1HBA2HBBHBDHBG1HBG2HK1KCNN4KIF23KLF1NT5C3APFKLPFKMPGDPGK1PIEZO1PKLRRHAGSEC23BSLC2A1SLC4A1SPTA1SPTBTPI1UGT1A1

Paper: PMC7893112
